Source: Rummagene, which extracts columns of genes from supplementary tables. Genes are given as human symbols even where the study used another organism, and not in the table's order.

Genes (5): ATP5PF F2 F3 F5 F7
Column: Table1.DOCX-0-Functions
Caption: Click here for additional data file

Genes (5): F10 F11 F12 F8 F9
Column: Table1.DOCX-1-Functions
Caption: Click here for additional data file

Paper: PMC10067891
